Paper: PMC12130011
Source: Rummagene, which extracts columns of genes from supplementary tables. Genes are given as human symbols even where the study used another organism, and not in the table's order.

Column: Data_Sheet_1.docx-7-TF
Genes (57): ATF3 BCL11B BHLHE40 BMAL1 BRD4 CBFB CEBPA CEBPB CLOCK EP300 ESR2 ESRRB ETS1 EZH2 FLI1 FOXA2 FOXH1 FOXP3 HDAC1 HDAC3 IKZF1 IRF3 IRF5 IRF8 JARID2 KLF4 MTF2 MYC MYOD1 MYOG NANOG NR1D1 NR3C1 NRF1 PAX5 PCGF1 PCGF6 PHF8 POLR2A POU5F1 PPARA PPARG RELA RNF2 RUNX1 RUNX2 SP1 SP3 SPI1 STAT1 SUZ12 TCF3 TCF7L1 USF1 USF2 WDR5 ZNF384

Column: Data_Sheet_1.docx-10-mRNA
Genes (5): CD36 MMP1 RB1 TLR4 TNF
